Paper: PMC8672411
Source: Rummagene, which extracts columns of genes from supplementary tables. Genes are given as human symbols even where the study used another organism, and not in the table's order.

Column: JMNI-21-550.nxml--Nodes
Caption: Ap-1 transcription factor subunit (JUN), and F-box protein 32 (FBXO32) had higher node degrees (**Table1**)  Top 20 nodes with high degree in protein protein interaction (PPI) networkUBE2D1JUNFBXO32FBXO30FBXO40ASB2ASB5ZBTB16SPSB1PIK3R1TRIM63EGFTRIM32UBE2G1DCUN1D1LONRF1FOXO3ACTN2RBBP7HIST1H2AC
Genes (20): ACTN2, ASB2, ASB5, DCUN1D1, EGF, FBXO30, FBXO32, FBXO40, FOXO3, H2AC6, JUN, LONRF1, PIK3R1, RBBP7, SPSB1, TRIM32, TRIM63, UBE2D1, UBE2G1, ZBTB16
